Gene lists read by software from the paper's tables and supplementary files (Rummagene). Names were converted to human gene symbols, whatever the organism studied; row order is not kept.

Genes (19): FOXO3 AFF1 WDR7 HIPK2 NPM1 MFN2 LAMP1 PAN3 MTO1 ANAPC7 MYBL2 HIPK3 APC CBFB PAX5 SLC30A7 KLHL8 RPL15 FBXW7
Column: fmolb-07-00109.nxml--Unnamed_0
Caption: tumor-suppressive miRNAs. These circRNAs, their effectors, and impacts on hematologic diseases are summarized in **Table 1**  Circular RNAs implicated in hematological malignanciesACUTE MYELOID LEUKEMIA (AML)PML-RARAMLL-AF9NPM1DLEU2KLHL8FBXW7FOXO3ANAPC7MFN2SLC30A7WDR7(Unknown)VIMENTINHIPK2MYBL2PAN3CHRONIC MYELOID LEUKEMIA (CML)BCR-ABL1ACUTE LYMPHOID LEUKEMIA (ALL)AF4PVT1PAX5HIPK3ENL, AF6, AF9, AF10, GAS7CHRONIC LYMPHOID LEUKEMIA (CLL)RPL15CBFBMTO1LYMPHOMASLAMP1APCNPM1-ALKMULTIPLE MYELOMA (MM)Unknown

Paper: PMC7333357
